Paper: PMC8182436
Gene lists read by software from the paper's tables and supplementary files (Rummagene). Names were converted to human gene symbols, whatever the organism studied; row order is not kept.

Column: main.nxml--Molecules
Caption: and connective tissue development. There were four upregulated molecules as predicted by the IPA (**Table 2**)  Top analysis-ready molecules expression log ratio for differentially expressed significant genes for myopathy broiler at three different ages of broiler grow-out periodDay 21 expressionZNF236FOSOTUD1BTG2Day 42 expressionIGF1UTS2RSACSNOVA1AKAP6BMP5AGAP3CDK2AP1LOC100910977P2RX3FFAR2APOBSPI1HSD11B2RHAGTAL1Day 56 expressionRBP7CIDECIGFALSSSRT2FABP4ALDOBRASL11ACXCR4ADORA1RETSTPENKMYH2KCNJ11
Genes (30): ADORA1 AGAP3 AKAP6 ALDOB APOB BMP5 BTG2 CDK2AP1 CIDEC CXCR4 FABP4 FFAR2 FOS HSD11B2 IGF1 IGFALS KCNJ11 MYH2 NOVA1 OTUD1 P2RX3 PENK RASL11A RBP7 RHAG SACS SPI1 TAL1 UTS2R ZNF236
